Paper: PMC11584605
Source: Rummagene, which extracts columns of genes from supplementary tables. Genes are given as human symbols even where the study used another organism, and not in the table's order.

Column: mmc1.pdf-2-Marker
Genes (4): KLRB1, PTPRC, SPN, CD4
